Paper: PMC6691250
Gene lists read by software from the paper's tables and supplementary files (Rummagene). Names were converted to human gene symbols, whatever the organism studied; row order is not kept.

Column: mmr-20-03-2657.nxml--Unnamed_2
Caption: [corticosteroid 11-β-dehydrogenase isozyme 1 (HSD11B1), TNF, CASP3, NFKB2 and lipoprotein lipase (LPL)] were revealed (**Table I**)  Identification of primary protein targets of glycyrrhizic acid using DrugBankGene_SymbolHSD11B1TNFCASP3NFKB2LPL
Genes (5): LPL HSD11B1 TNF NFKB2 CASP3
